Paper: PMC12660377
Gene lists read by software from the paper's tables and supplementary files (Rummagene). Names were converted to human gene symbols, whatever the organism studied; row order is not kept.

Column: 41598_2025_Article_26284.nxml-Table_2-Gene
Genes (31): YWHAB, LPA, CPLANE1, ADAMTSL2, ETV3, DLST, DNAAF1, RAP1B, LOC102724971, ITGAM, IGFBP7, KRT4, DDX55, TPM4, MPO, PFN1, ANTXR1, TAGLN2, CST4, WDHD1, FLNA, ITGA2, FERMT3, PRTN3, YWHAZ, ANTXR2, L1CAM, SAA1, COMP, GSS, ACTN1
